Gene lists read by software from the paper's tables and supplementary files (Rummagene). Names were converted to human gene symbols, whatever the organism studied; row order is not kept.

Genes (16): PSMD1, RPS13, RPS15, RPS16, RPS17, RPS18, RPS19, RPS20, RPS21, RPS23, RPS24, RPS25, RPS26, RPS27, RPS28, RPS5
Column: main.nxml-Table_1-Sensors

Paper: PMC12615349
